Source: Rummagene, which extracts columns of genes from supplementary tables. Genes are given as human symbols even where the study used another organism, and not in the table's order.

Genes (6): GNAL KIF16B MACROD2 RALGAPA2 SPTLC3 STX16
Column: ajas-28-11-1525.nxml--Gene
Caption: SNPs were significantly associated with racing performance. Half of them were positioned in genes (**Table 2**)  Significant SNPs associated with racing performanceRALGAPA2KIF16BMACROD2SPTLC3AK128005PPP4R1LSTX16GNAL

Paper: PMC4647090
